Paper: PMC7810383 (part 8 of 10)
Gene lists read by software from the paper's tables and supplementary files (Rummagene). Names were converted to human gene symbols, whatever the organism studied; row order is not kept.

Column: abc8590_Table_S4.xlsx-competition_COMMD10_100x-Unnamed_2
Caption: Table S4
Genes (1610): AAAS, AAR2, AATF, ABCB6, ABCB7, ABCC1, ABCD1, ABCD3, ABCF1, ABCF2, ABCG2, ABHD12, ABHD16A, ABLIM1, ABT1, ACACA, ACACB, ACBD5, ACIN1, ACLY, ACSL3, ACTB, ACTG1, ACTL6A, ACTN1, ACTN4, ACTR1A, ACTR2, ACTR3, ADAR, ADARB2, ADCK1, ADD1, ADNP, AFAP1, AFG3L2, AGK, AGO2, AGO3, AGPAT2, AGPAT3, AGPAT5, AHCTF1, AHNAK, AHSA1, AIFM1, AIMP1, AIMP2, AKAP1, AKAP13, AKAP17A, AKAP8, AKAP8L, ALDH3A2, ALDOA, ALG1, ALG12, ALG3, ALG5, ALG6, ALG8, ALG9, ALYREF, ANKHD1, ANKRD17, ANTXR1, AP2A1, AP2B1, AP2M1, AP2S1, AP3B1, AP3D1, AP3M1, APEX1, API5, APOBEC3C, APOOL, AQR, ARF4, ARFGEF2, ARGLU1, ARHGAP17, ARHGAP21, ARHGEF1, ARHGEF2, ARID2, ARL6IP4, ARL6IP5, ARPC1B, ARPC2, ASCC2, ASCC3, ASPH, ATAD1, ATAD3A, ATM, ATP1A1, ATP1B1, ATP1B3, ATP2A2, ATP5F1A, ATP5F1B, ATP5F1C, ATP5MG, ATP5MK, ATP5PB, ATP5PD, ATP5PO, ATP6AP1, ATP6V0A1, ATP6V0D1, ATP6V1H, ATR, ATRX, ATXN10, ATXN2L, AUP1, AURKB, B3GAT3, B4GALT1, BAG1, BAG2, BAG3, BANF1, BASP1, BAZ1A, BAZ1B, BAZ2A, BBX, BCAP29, BCAP31, BCAS2, BCCIP, BCLAF1, BCOR, BIRC2, BLM, BMS1, BPTF, BRAT1, BRD2, BRD7, BRI3BP, BRIX1, BSG, BST2, BTF3, BTF3L4, BUD13, BUD31, BYSL, BZW1, BZW2, C19orf53, C1orf35, C4BPA, CAAP1, CACTIN, CALD1, CALU, CANT1, CANX, CAPRIN1, CAPZA1, CAPZA2, CAPZB, CARD19, CAV1, CAV2, CAVIN1, CAVIN3, CBX3, CBX4, CBX5, CBX8, CCAR1, CCDC102A, CCDC124, CCDC47, CCDC59, CCDC86, CCNL1, CCNT1, CCT2, CCT3, CCT4, CCT5, CCT6A, CCT7, CCT8, CD109, CD2BP2, CD44, CD55, CD59, CD70, CDC40, CDC42EP1, CDC5L, CDC6, CDC73, CDCA2, CDCA8, CDIPT, CDK12, CDK13, CDK5RAP3, CDK9, CDKN2A, CDYL, CEBPZ, CEBPZOS, CENPB, CENPP, CEP170, CEPT1, CERS2, CFAP20, CFL1, CGN, CHAF1A, CHAMP1, CHCHD3, CHCHD6, CHD1, CHD2, CHD3, CHD4, CHD7, CHERP, CHP1, CHTOP, CIRBP, CISD1, CISD2, CKAP4, CKAP5, CLASP1, CLASRP, CLINT1, CLK2, CLK3, CLPTM1, CLPTM1L, CLTA, CLTB, CLTC, CNIH4, CNOT1, CNOT12, CNOT2, CNOT3, CNOT7, CNOT9, COA3, COBL, COIL, COL5A1, COL5A2, COMMD10, COPA, COPB1, COPB2, COPE, COPG1, CORO1B, CORO1C, COX15, COX20, COX4I1, COX5A, COX6A1, COXFA4, CPM, CPS1, CPSF1, CPSF2, CPSF3, CPSF4, CPSF6, CPSF7, CPT1A, CRNKL1, CSE1L, CSNK1A1, CSTB, CSTF2, CTAG2, CTNNA1, CTNND1, CTR9, CTSC, CTTN, CUL4A, CWC22, CWC25, CWC27, CXCR4, CXXC1, CYB5R3, CYBA, CYC1, DAGLB, DAP3, DARS1, DBN1, DCAF13, DCTN1, DDB1, DDOST, DDRGK1, DDX1, DDX17, DDX18, DDX20, DDX21, DDX23, DDX24, DDX27, DDX28, DDX31, DDX41, DDX42, DDX46, DDX47, DDX5, DDX50, DDX52, DDX54, DDX55, DDX56, DDX6, DEGS1, DEK, DERL1, DGCR8, DHCR7, DHODH, DHRS7B, DHX15, DHX29, DHX30, DHX37, DHX38, DHX8, DHX9, DIAPH1, DIDO1, DIMT1, DIPK2A, DKC1, DLST, DMAC1, DNAAF5, DNAJA1, DNAJA2, DNAJA3, DNAJB6, DNAJC1, DNAJC11, DNAJC15, DNAJC19, DNAJC21, DNAJC30, DNAJC8, DNAJC9, DNMT1, DNTTIP1, DNTTIP2, DPF2, DPM1, DPY19L1, DPY30, DRAM2, DRAP1, DRG1, DSG2, DSP, DST, DTWD2, DUSP11, DYNC1H1, EBNA1BP2, EBP, EDF1, EED, EEF1B2, EEF1D, EEF1G, EEF2, EFTUD2, EI24, EIF2A, EIF2AK2, EIF2B4, EIF2S1, EIF2S2, EIF3A, EIF3B, EIF3D, EIF3E, EIF3F, EIF3G, EIF3H, EIF3I, EIF3J, EIF3K, EIF3L, EIF3M, EIF4A1, EIF4A3, EIF4B, EIF4E, EIF4E2, EIF4ENIF1, EIF4G1, EIF4G2, EIF5, EIF5B, EIF6, ELOA, ELOB, ELOC, ELOVL1, ELOVL5, ELOVL6, EMD, EME1, EMG1, ENDOD1, ENY2, EPB41L5, EPPK1, EPRS1, ERBIN, ERC1, ERCC6, ERG28, ERGIC1, ERH, ERLIN1, ERLIN2, ERMP1, ESCO2, ESF1, ESYT2, EXOG, EXOSC10, EXTL2, EZH2, EZR, FADS1, FADS3, FAF2, FAM120A, FAM120C, FAM162A, FAM32A, FAM3C, FANCD2, FANCI, FAR1, FARSA, FASN, FASTKD3, FASTKD4, FAU, FBL, FBXL6, FBXO28, FEN1, FGF2, FHL2, FIP1L1, FKBP8, FLII, FLNA, FLNB, FLOT1, FLOT2, FMNL1, FMR1, FNDC3A, FOCAD, FOLR1, FRG1, FTSJ3, FUNDC2, FUS, FXR1, FXR2, FZD6, G3BP1, G3BP2, GADD45GIP1, GALNT1, GALNT2, GALNT6, GALNT7, GAN, GAPDH, GAR1, GATAD2A, GATAD2B, GBF1, GCN1, GEMIN4, GEMIN5, GGCX, GHITM, GIGYF2, GLE1, GLT8D1, GLT8D2, GLYR1, GNAI3, GNB2, GNG12, GNL2, GNL3, GNL3L, GOLGB1, GOLIM4, GOLM1, GOLM2, GOLT1B, GOSR1, GPAA1, GPAT4, GPATCH11, GPATCH4, GPATCH8, GPD2, GPRC5A, GPX8, GRWD1, GTF2F1, GTF2F2, GTF2I, GTF3A, GTF3C1, GTF3C2, GTF3C5, GTPBP4, GTSE1, H1-10, H1-2, H1-5, H2AC21, H3-7, H3C1, H3C15, H4C1, HACD2, HACD3, HADHA, HADHB, HAX1, HCCS, HCFC1, HDAC1, HDAC2, HDGF, HDGFL2, HDLBP, HEATR1, HELLS, HELZ, HIGD1A, HIGD2A, HLTF, HM13, HMG20A, HMGA1, HMGN3, HNRNPA0, HNRNPA2B1, HNRNPA3, HNRNPAB, HNRNPC, HNRNPD, HNRNPDL, HNRNPF, HNRNPH1, HNRNPH3, HNRNPK, HNRNPL, HNRNPM, HNRNPR, HNRNPU, HNRNPUL1, HP1BP3, HS2ST1, HSD17B11, HSD17B12, HSP90AA1, HSP90AB1, HSPA5, HSPA8, HSPA9, HSPB1, HSPD1, IARS1, ICAM1, ICMT, IFI16, IFRD2, IGF2BP1, IGF2BP3, IK, IKBIP, ILF2, ILF3, ILK, IMMT, IMPDH2, INF2, INTS3, INTS6, IPO5, IPO7, IQGAP1, ISY1, ITPR3, ITPRID2, IWS1, JUP, KARS1, KAT7, KDELR1, KDELR2, KHDRBS1, KIAA1671, KIAA2013, KIF11, KIF14, KIF18B, KIF20A, KIF22, KIF23, KIF2A, KIF2C, KIF5B, KLF16, KNOP1, KPNA2, KPNA3, KPNB1, KRR1, KRT18, KRT2, KTN1, LACTB, LAMP1, LAMTOR1, LAMTOR3, LARP1, LARP4, LARP4B, LARP7, LARS1, LAS1L, LBR, LCLAT1, LDHA, LDHB, LEMD2, LEO1, LETM1, LETMD1, LIG3, LIMA1, LIMCH1, LLPH, LMAN1, LMBRD2, LMF2, LMNA, LMNB1, LMNB2, LMO7, LONP1, LPCAT1, LPCAT3, LPGAT1, LRPPRC, LRRC59, LRRFIP2, LSG1, LSM14B, LSM2, LSM4, LTN1, LTV1, LUC7L, LUC7L2, LUC7L3, LUZP1, LYAR, MACF1, MACROH2A1, MAGED2, MAGOHB, MAGT1, MAN1B1, MAN2A1, MANEA, MAP4, MAP7, MAP7D1, MAP7D3, MARCHF5, MARCHF6, MARCKS, MARK1, MARK2, MATK, MATR3, MAU2, MAZ, MBD2, MBD3, MBOAT7, MCCC1, MCCC2, MCM2, MCM3, MCM4, MCM5, MCM6, MCM7, MCTP2, MCU, MECP2, MED24, MEPCE, METTL16, MFAP1, MFSD12, MGAT2, MGST1, MGST3, MICA, MICAL3, MICU1, MICU2, MIF, MISP, MKI67, MLF2, MMGT1, MOGS, MORF4L1, MORF4L2, MPC2, MPDU1, MPHOSPH10, MPHOSPH8, MPRIP, MPV17L, MPV17L2, MRE11, MRPL10, MRPL17, MRPL22, MRPL3, MRPL46, MRPL48, MRPL50, MRPL9, MRPS22, MRPS23, MRPS24, MRPS27, MRPS34, MRPS5, MRPS7, MRPS9, MRTO4, MSH2, MSH6, MSLN, MSMO1, MSN, MT-CO2, MT-ND4, MTA1, MTA2, MTA3, MTCH2, MTDH, MTFR1, MTOR, MTREX, MTX2, MVP, MYADM, MYBBP1A, MYH10, MYH14, MYH9, MYL6, MYL6B, MYO18A, MYO1B, MYO1C, MYO1E, MYO5C, MYO6, MYPN, NACA, NAP1L1, NAP1L4, NAT10, NAV1, NCAPD2, NCAPG2, NCBP1, NCBP2AS2, NCLN, NCOA5, NCOR2, NDC1, NDUFA13, NDUFA6, NDUFA8, NDUFA9, NDUFB5, NDUFB6, NDUFS1, NDUFS5, NDUFS7, NEGR1, NEXN, NFX1, NFXL1, NHP2, NIFK, NIP7, NIPBL, NKAP, NKRF, NOB1, NOC2L, NOC4L, NOL12, NOL6, NOL7, NOLC1, NOM1, NONO, NOP10, NOP14, NOP16, NOP2, NOP53, NOP56, NOP58, NOP9, NPM1, NPM3, NR3C1, NSUN2, NSUN5, NT5E, NTHL1, NUCKS1, NUCLEOLIN, NUDT21, NUFIP1, NUFIP2, NUMA1, NUP107, NUP133, NUP153, NUP155, NUP160, NUP188, NUP205, NUP214, NUP50, NUP54, NUP62, NUP88, NUP93, NUP98, NUS1, NUSAP1, OCIAD1, OGDH, OMA1, OPA3, ORC5, OSBPL8, OTULINL, OXA1L, P4HA1, P4HB, PA2G4, PABPC1, PABPC4, PABPN1, PACSIN3, PAF1, PAK1IP1, PALM2AKAP2, PARL, PARP1, PARP2, PAXBP1, PBRM1, PBXIP1, PC, PCBP1, PCBP2, PCCA, PCCB, PCGF1, PCID2, PDCD11, PDCD4, PDIA3, PDS5A, PDS5B, PELP1, PES1, PEX1, PEX11B, PEX16, PEX3, PFKL, PFKM, PFKP, PGAM5, PGK1, PHB1, PHB2, PHC2, PHC3, PHF10, PHF14, PHF2, PHF3, PHF5A, PHF6, PHGDH, PHLDB2, PHRF1, PIGK, PIGO, PIGS, PIGT, PIK3C2A, PIP4P1, PISD, PKM, PKP2, PKP3, PLAUR, PLEC, PLEKHG3, PLGRKT, PLIN4, PLRG1, PLS1, PLS3, PNISR, PNN, PNO1, PNPLA6, POLDIP3, POLR1A, POLR1B, POLR1C, POLR1E, POLR1G, POLR2A, POLR2B, POLR2C, POLR2E, POLR2G, POLRMT, POP1, POR, PPFIBP1, PPHLN1, PPIA, PPIB, PPIG, PPIH, PPIL1, PPIL4, PPP1CA, PPP1CB, PPP1R10, PPP1R12A, PPP1R13L, PPP1R9A, PPP1R9B, PPP2R5D, PRDX1, PREB, PRKDC, PRMT3, PRMT5, PRP4K, PRPF19, PRPF3, PRPF31, PRPF38A, PRPF38B, PRPF4, PRPF40A, PRPF6, PRPF8, PRR12, PRRC2A, PRRC2B, PRRC2C, PRSS21, PRSS56, PSIP1, PSMA5, PSMD3, PTBP1, PTDSS1, PTDSS2, PTGES, PTPMT1, PTRH2, PUF60, PUM1, PUM2, PUM3, PWWP2A, PXMP2, QPCTL, QSOX2, RAB34, RAB5IF, RABL3, RACGAP1, RACK1, RAD21, RAD50, RAE1, RAI14, RALA, RALY, RAN, RANBP2, RANGAP1, RARS1, RAVER1, RBBP4, RBBP6, RBBP7, RBM10, RBM12B, RBM14, RBM15, RBM15B, RBM17, RBM19, RBM25, RBM27, RBM28, RBM39, RBM42, RBM5, RBM8A, RBMX, RBMXL1, RCC2, RCE1, RCL1, RCN1, RCN2, RDH10, REEP3, REEP4, RER1, REXO4, RFC1, RFC2, RFC3, RFC4, RFC5, RFT1, RHOF, RIF1, RING1, RIOK1, RMDN3, RNF2, RNGTT, RNPC3, RNPS1, RO60, ROMO1, RPF2, RPL10A, RPL11, RPL12, RPL13, RPL14, RPL15, RPL18, RPL18A, RPL19, RPL21, RPL22, RPL23, RPL23A, RPL24, RPL26, RPL27, RPL27A, RPL28, RPL29, RPL3, RPL30, RPL31, RPL32, RPL34, RPL35, RPL35A, RPL36, RPL37A, RPL38, RPL4, RPL5, RPL6, RPL7, RPL7A, RPL7L1, RPL8, RPL9, RPLP1, RPLP2, RPN1, RPN2, RPP38, RPRD1B, RPRD2, RPS11, RPS12, RPS13, RPS14, RPS15, RPS15A, RPS16, RPS17, RPS18, RPS19, RPS2, RPS20, RPS21, RPS23, RPS24, RPS25, RPS27, RPS28, RPS29, RPS3, RPS3A, RPS4X, RPS5, RPS6, RPS7, RPS8, RPS9, RPSA, RRBP1, RRP1, RRP12, RRP15, RRP1B, RRP7A, RRS1, RSBN1L, RSF1, RSL1D1, RSL24D1, RSRC1, RSRC2, RTCB, RTF1, RTN3, RTN4, RTRAF, RUVBL1, RUVBL2, S100A10, SACK1B, SAFB, SAFB2, SAMD1, SAMM50, SAP18, SAP30, SAP30BP, SART1, SCAF1, SCAF11, SCAF4, SCAMP3, SCCPDH, SCD, SCO1, SDAD1, SDCBP, SDF4, SEC11A, SEC13, SEC16A, SEC22B, SEC31A, SEC61A1, SEC61B, SEC61G, SEC62, SEC63, SENP1, SEPTIN2, SERBP1, SERPINH1, SF1, SF3A1, SF3A2, SF3A3, SF3B1, SF3B2, SF3B3, SF3B4, SF3B5, SF3B6, SFPQ, SFSWAP, SFXN1, SFXN3, SFXN4, SGPL1, SINHCAF, SKIC2, SKIC3, SKIC8, SKP1, SLC16A1, SLC16A3, SLC1A3, SLC1A5, SLC25A1, SLC25A11, SLC25A12, SLC25A13, SLC25A17, SLC25A19, SLC25A22, SLC25A24, SLC25A3, SLC25A32, SLC25A4, SLC25A5, SLC25A6, SLC27A2, SLC27A4, SLC29A1, SLC2A1, SLC30A1, SLC30A5, SLC30A6, SLC30A7, SLC30A9, SLC35B2, SLC35B3, SLC35E1, SLC35E3, SLC35F2, SLC38A2, SLC39A10, SLC39A7, SLC3A2, SLC43A3, SLC61A1, SLC7A1, SLC7A5, SLC7A6, SLTM, SLU7, SLX9, SMARCA4, SMARCA5, SMARCC1, SMARCC2, SMARCE1, SMC1A, SMC2, SMC3, SMC4, SMPD4, SMU1, SNAP29, SNCA, SNIP1, SNRNP200, SNRNP27, SNRNP40, SNRNP70, SNRPA, SNRPA1, SNRPB2, SNRPC, SNRPD1, SNRPD2, SNRPD3, SNRPE, SNRPF, SNU13, SNW1, SOAT1, SON, SP1, SPAG5, SPATS2, SPATS2L, SPCS3, SPECC1, SPOUT1, SPTAN1, SPTBN1, SPTBN2, SQSTM1, SREK1, SRP14, SRP54, SRP68, SRP72, SRP9, SRPK1, SRPRA, SRRM1, SRRM2, SRRT, SRSF1, SRSF10, SRSF11, SRSF2, SRSF3, SRSF4, SRSF5, SRSF6, SRSF7, SRSF8, SRSF9, SS18, SSB, SSR1, SSR3, SSR4, SSRP1, STAU2, STEAP4, STIP1, STOM, STRAP, STRBP, STT3A, STT3B, SUB1, SUGP1, SUGP2, SUN2, SUPT16H, SUPT5H, SUPT6H, SURF4, SUZ12, SVIL, SYMPK, SYNCRIP, TAF15, TAMM41, TAP1, TAP2, TARDBP, TARS1, TASOR, TBL1XR1, TBL2, TCERG1, TCF20, TCOF1, TCP1, TDRD3, TECR, TELO2, TEX10, TFAM, TFAP2A, TFB2M, TFIP11, TFRC, THAP11, THEM6, THOC1, THOC2, THOC3, THOC5, THOC6, THRAP3, TIMELESS, TIMM10, TIMM13, TIMM29, TIMM44, TIMM50, TIMM9, TIMMDC1, TJP1, TJP2, TLCD1, TM9SF2, TM9SF3, TM9SF4, TMA16, TMCO1, TMED10, TMED2, TMED9, TMEM109, TMEM115, TMEM126A, TMEM126B, TMEM14C, TMEM161A, TMEM165, TMEM167A, TMEM177, TMEM214, TMEM223, TMEM256, TMEM263, TMEM33, TMEM41B, TMEM43, TMEM70, TMEM87A, TMEM97, TMOD1, TMOD3, TMPO, TMTC3, TMX2, TNPO1, TNRC6A, TNRC6B, TOE1, TOMM20, TOMM22, TOMM40, TOMM7, TOMM70, TOP1, TOP2A, TOP2B, TOP3B, TOR1AIP1, TOX4, TPM1, TPM2, TPM4, TPR, TPX2, TRA2A, TRA2B, TRAF2, TRAM1, TRAPPC5, TRIM25, TRIM26, TRIM27, TRIM28, TRIM29, TRIOBP, TRIP12, TRIP13, TRMT10C, TRMT112, TRMT1L, TRRAP, TSLIG3A, TSPO, TSPYL1, TSR1, TSR3, TTI1, TUBA1B, TUBA1C, TUBA4A, TUBB, TUBB3, TUBB4B, TUBB6, TUBB8, TUBGCP2, TWF1, TXN, TXNL4A, U2AF1, U2AF2, U2SURP, UACA, UBAC2, UBAP2, UBAP2L, UBE2G2, UBE2I, UBE3C, UBR4, UBR5, UBTF, UCK2, UFL1, UGT8, UHRF1, UNC45A, UNC50, UPF1, UPF2, UPF3B, UQCR10, UQCRH, UQCRQ, USP10, USP22, USP39, USP7, UTP14A, UTP15, UTP20, VAMP8, VAPA, VAPB, VARS1, VDAC1, VDAC2, VDAC3, VEZF1, VIM, VIRMA, VKORC1, VKORC1L1, VRK2, WAPL, WBP11, WBP4, WDR1, WDR33, WDR43, WDR77, WDR82, WLS, WTAP, XAB2, XIAP, XPO1, XPO5, XPO6, XPOT, XRCC5, XRCC6, XRN2, XXYLT1, YBX1, YBX3, YIF1A, YIF1B, YIPF3, YIPF5, YIPF6, YLPM1, YME1L1, YTHDC1, YTHDF2, YWHAB, YWHAE, YWHAG, YWHAQ, YWHAZ, ZC3H11A, ZC3H13, ZC3H14, ZC3H15, ZC3H18, ZC3H4, ZC3HAV1, ZDHHC17, ZFC3H1, ZFPL1, ZFR, ZGPAT, ZMPSTE24, ZMYM4, ZNF148, ZNF326, ZNF622, ZNF638, ZRANB2, ZW10

Column: abc8590_Table_S4.xlsx-competition_COMMD10_1000x-Unnamed_2
Caption: Table S4
Genes (1633): AAR2, AATF, ABCB6, ABCB7, ABCC4, ABCD1, ABCD3, ABCE1, ABCF1, ABCF2, ABCG2, ABHD12, ABLIM1, ACACA, ACACB, ACBD5, ACIN1, ACLY, ACSL3, ACTB, ACTG1, ACTL6A, ACTN1, ACTN4, ACTR1A, ACTR2, ACTR3, ADAR, ADD1, ADNP, AFAP1, AFF1, AFF4, AFG3L2, AGK, AGO2, AGO3, AGPAT2, AGPAT3, AGPAT5, AGPS, AHCTF1, AHNAK, AHSA1, AIFM1, AIMP1, AIMP2, AKAP13, AKAP17A, AKAP8, AKAP8L, ALDH3A2, ALDOA, ALG1, ALG12, ALG3, ALG6, ALG8, ALG9, ALYREF, ANKHD1, ANKRD17, ANTXR1, AP2A1, AP2B1, AP2M1, AP2S1, AP3B1, AP3D1, AP3M1, APEX1, API5, APOBEC3C, AQR, ARFGEF2, ARGLU1, ARHGAP17, ARHGAP21, ARHGEF1, ARHGEF2, ARID2, ARL6IP4, ARL6IP5, ARPC1B, ARPC2, ASCC2, ASCC3, ASPH, ATAD1, ATAD3A, ATM, ATP11C, ATP1A1, ATP1B1, ATP1B3, ATP2A2, ATP5F1A, ATP5F1B, ATP5F1C, ATP5ME, ATP5MG, ATP5MK, ATP5PB, ATP5PD, ATP5PO, ATP6AP1, ATP6V0A1, ATP6V0D1, ATP6V1H, ATR, ATRX, ATXN10, ATXN2L, AUP1, AURKB, B3GAT3, B4GALT1, BAG1, BAG2, BAG3, BANF1, BASP1, BAZ1A, BAZ1B, BAZ2A, BBX, BCAP31, BCAS2, BCCIP, BCLAF1, BCOR, BLM, BMS1, BPI, BPTF, BRAT1, BRD2, BRD3, BRD7, BRI3BP, BRIX1, BSG, BST2, BTF3, BTF3L4, BUB3, BUD31, BYSL, BZW1, BZW2, C11orf98, C19orf53, C1orf35, C4BPA, CAAP1, CACTIN, CALD1, CALR, CALU, CAMSAP2, CANX, CAPRIN1, CAPZA1, CAPZA2, CAPZB, CARD19, CAV1, CAV2, CAVIN1, CAVIN3, CBX3, CBX4, CBX5, CBX8, CCAR1, CCDC102A, CCDC124, CCDC137, CCDC47, CCDC59, CCDC86, CCNK, CCNL1, CCNT1, CCT2, CCT3, CCT4, CCT5, CCT6A, CCT7, CCT8, CD109, CD2BP2, CD44, CD55, CD59, CD70, CDC40, CDC42EP1, CDC5L, CDC6, CDC73, CDIPT, CDK12, CDK13, CDK2AP1, CDK5RAP3, CDK9, CEBPB, CEBPZ, CENPF, CENPP, CEP170, CEPT1, CERS2, CFAP20, CFL1, CGN, CHAF1A, CHAMP1, CHCHD3, CHCHD6, CHD1, CHD3, CHD4, CHD7, CHERP, CHLSN, CHP1, CHTOP, CIRBP, CISD1, CISD2, CKAP4, CKAP5, CLASP1, CLASRP, CLINT1, CLK3, CLP1, CLPTM1, CLPTM1L, CLTA, CLTB, CLTC, CMSS1, CNOT1, CNOT12, CNOT2, CNOT3, CNOT7, CNOT9, CNP, COA3, COBL, COIL, COL5A1, COL5A2, COPA, COPB1, COPB2, COPE, COPG1, CORO1B, CORO1C, COX15, COX20, COX4I1, COX5A, COX6A1, COX6C, COXFA4, CPM, CPS1, CPSF1, CPSF2, CPSF3, CPSF4, CPSF6, CPSF7, CPT1A, CRNKL1, CSE1L, CSNK1A1, CSNK2A2, CSTF2, CTAG2, CTCF, CTDSPL2, CTNNA1, CTNNBL1, CTNND1, CTR9, CTTN, CUL4A, CWC15, CWC22, CWC25, CWC27, CXCR4, CXXC1, CYB5R3, CYBA, CYC1, DAP3, DARS1, DBN1, DCAF13, DCTN1, DDB1, DDOST, DDRGK1, DDX1, DDX17, DDX18, DDX20, DDX21, DDX23, DDX24, DDX27, DDX28, DDX31, DDX41, DDX42, DDX46, DDX47, DDX5, DDX50, DDX52, DDX54, DDX55, DDX56, DDX6, DEGS1, DEK, DERL1, DGCR8, DHCR7, DHRS7B, DHX15, DHX29, DHX30, DHX38, DHX57, DHX8, DHX9, DIAPH1, DIDO1, DIMT1, DIPK2A, DKC1, DLST, DNAAF5, DNAJA1, DNAJA2, DNAJA3, DNAJB12, DNAJB6, DNAJC1, DNAJC11, DNAJC15, DNAJC19, DNAJC21, DNAJC8, DNAJC9, DNMT1, DPF2, DPM1, DPY19L1, DPY30, DRG1, DROSHA, DSG2, DSP, DST, DUSP11, DYNC1H1, EBNA1BP2, EBP, EDF1, EED, EEF1B2, EEF1D, EEF1G, EEF2, EFTUD2, EI24, EIF2A, EIF2AK2, EIF2B4, EIF2S1, EIF2S2, EIF3A, EIF3B, EIF3D, EIF3E, EIF3F, EIF3G, EIF3H, EIF3I, EIF3J, EIF3K, EIF3L, EIF3M, EIF4A1, EIF4A3, EIF4B, EIF4E, EIF4E2, EIF4ENIF1, EIF4G1, EIF4G2, EIF5, EIF5B, EIF6, ELOA, ELOB, ELOC, ELOVL1, ELOVL5, EMC1, EMC3, EMD, EMG1, ENDOD1, ENY2, EPPK1, EPRS1, ERBIN, ERC1, ERCC6, ERG28, ERGIC1, ERH, ERLIN1, ERLIN2, ERMP1, ESF1, ESYT2, EWSR1, EXOSC10, EXTL2, EZH2, EZR, FADS1, FADS3, FAF2, FAM120A, FAM162A, FAM20B, FAM32A, FAM3C, FANCD2, FANCI, FAR1, FARSA, FASN, FASTKD5, FAU, FBL, FBXL6, FBXO28, FEN1, FGF2, FHL2, FIP1L1, FKBP8, FLII, FLNA, FLNB, FLOT1, FLOT2, FMNL1, FMR1, FNDC3A, FOCAD, FOLR1, FRG1, FTSJ3, FUNDC1, FUS, FXR1, FXR2, G3BP1, G3BP2, GADD45GIP1, GALNT2, GALNT7, GAN, GAPDH, GAR1, GATAD2A, GATAD2B, GBF1, GCN1, GEMIN4, GEMIN5, GEMIN6, GGCX, GHITM, GIGYF2, GLE1, GLT8D2, GLYR1, GNAI3, GNB2, GNG12, GNL2, GNL3, GNL3L, GOLGB1, GOLIM4, GOLM1, GOLT1B, GOSR1, GOSR2, GPAA1, GPAT4, GPATCH4, GPATCH8, GPD2, GPRC5A, GPX8, GRWD1, GTF2F1, GTF2F2, GTF2I, GTF3C1, GTF3C2, GTF3C3, GTF3C5, GTPBP4, GTSE1, H1-10, H1-2, H1-5, H2AC21, H3-7, H3C1, H3C15, H4C1, HACD2, HACD3, HADHA, HADHB, HAX1, HCCS, HCFC1, HDAC1, HDAC2, HDGFL2, HDLBP, HEATR1, HELLS, HELZ, HIGD1A, HIGD2A, HIRIP3, HK2, HLTF, HM13, HMG20A, HMGA1, HMGN3, HMGN4, HNRNPA0, HNRNPA2B1, HNRNPA3, HNRNPAB, HNRNPC, HNRNPD, HNRNPDL, HNRNPF, HNRNPH1, HNRNPH3, HNRNPK, HNRNPL, HNRNPM, HNRNPR, HNRNPU, HNRNPUL1, HP1BP3, HS2ST1, HSBP1, HSD17B12, HSP90AA1, HSP90AB1, HSPA5, HSPA8, HSPA9, HSPB1, HSPD1, IARS1, ICAM1, ICMT, IER3IP1, IFI16, IFRD2, IGF2BP1, IGF2BP3, IK, IKBIP, ILF2, ILF3, ILK, IMMT, IMPDH1, IMPDH2, INF2, INTS1, INTS3, INTS6, IPO5, IPO7, IQGAP1, ISY1, ITPR3, ITPRID2, IWS1, JUP, KARS1, KAT7, KDELR1, KDELR2, KHDRBS1, KIAA1671, KIAA2013, KIF11, KIF14, KIF18B, KIF20A, KIF22, KIF23, KIF2A, KIF2C, KIF5B, KLF16, KNOP1, KPNA2, KPNA3, KPNB1, KRR1, KRT18, KRT2, KTN1, LACTB, LAMP1, LAMTOR1, LAMTOR3, LARP1, LARP1B, LARP4, LARP4B, LARP7, LARS1, LAS1L, LBR, LCLAT1, LDHA, LDHB, LEMD2, LEO1, LETM1, LETMD1, LIG3, LIMA1, LIMCH1, LLPH, LMAN1, LMF2, LMNA, LMNB1, LMNB2, LMO7, LONP1, LPCAT1, LPCAT3, LPGAT1, LRPPRC, LRRC59, LRRFIP2, LSG1, LSM14B, LSM2, LSM4, LTN1, LTV1, LUC7L, LUC7L2, LUC7L3, LUZP1, LYAR, MACF1, MACO1, MACROH2A1, MAGED2, MAGOHB, MAGT1, MAN1B1, MANEA, MAP4, MAP7, MAP7D1, MAP7D3, MARCKS, MARK1, MARK2, MATK, MATR3, MAU2, MAZ, MBD2, MBD3, MBOAT7, MCCC1, MCCC2, MCM2, MCM3, MCM4, MCM5, MCM6, MCM7, MCTP2, MCU, MECP2, MED19, MEPCE, METTL16, MFAP1, MGAT2, MGST1, MGST2, MGST3, MICA, MICAL3, MICU1, MICU2, MISP, MKI67, MLF2, MLLT1, MLLT3, MMGT1, MOGS, MORF4L1, MORF4L2, MPC2, MPDU1, MPHOSPH10, MPHOSPH8, MPRIP, MPV17L2, MRE11, MRPL17, MRPL22, MRPL3, MRPL46, MRPL50, MRPL9, MRPS16, MRPS23, MRPS25, MRPS27, MRPS28, MRPS34, MRPS5, MRPS7, MRPS9, MRTO4, MSH2, MSH6, MSI2, MSLN, MSN, MT-CO2, MT-ND4, MTA1, MTA2, MTA3, MTCH1, MTCH2, MTCL1, MTDH, MTF2, MTFR1, MTOR, MTREX, MTX2, MVP, MYADM, MYBBP1A, MYH10, MYH9, MYL6, MYL6B, MYO18A, MYO1B, MYO1C, MYO1E, MYO5C, MYO6, MYPN, NACA, NAP1L1, NAP1L4, NAT10, NAV1, NCAPD2, NCAPD3, NCAPG, NCBP1, NCBP2AS2, NCLN, NCOA5, NCOR2, NDC1, NDUFA13, NDUFA5, NDUFA6, NDUFA7, NDUFA8, NDUFA9, NDUFB10, NDUFB5, NDUFB6, NDUFB9, NDUFS1, NDUFS2, NDUFS5, NEGR1, NEMF, NEXN, NF1, NFX1, NFXL1, NHP2, NHSL3, NIFK, NIP7, NIPBL, NIPSNAP1, NKAP, NKRF, NOB1, NOC2L, NOC4L, NOL11, NOL12, NOL6, NOL7, NOL9, NOLC1, NOM1, NONO, NOP10, NOP14, NOP16, NOP2, NOP53, NOP56, NOP58, NOP9, NPM1, NPM3, NR3C1, NSA2, NSUN2, NSUN5, NT5E, NTHL1, NUCKS1, NUCLEOLIN, NUDC, NUDT21, NUFIP1, NUFIP2, NUMA1, NUP107, NUP133, NUP153, NUP155, NUP160, NUP188, NUP205, NUP210, NUP214, NUP50, NUP54, NUP62, NUP88, NUP93, NUP98, NUS1, NUSAP1, OCIAD1, OGDH, OMA1, OPA3, OSBPL8, OTULINL, OXA1L, P4HA1, P4HB, PA2G4, PABPC1, PABPC4, PABPN1, PACSIN3, PAF1, PAK1IP1, PALM2AKAP2, PARP1, PARP2, PAXBP1, PBRM1, PBXIP1, PC, PCBP1, PCBP2, PCCA, PCCB, PCF11, PCGF1, PCID2, PCYT1A, PDCD11, PDCD2, PDCD4, PDIA3, PDS5A, PDS5B, PELP1, PES1, PEX1, PEX11B, PEX16, PEX3, PFKL, PFKM, PFKP, PGAM5, PGK1, PHB1, PHB2, PHC2, PHC3, PHF10, PHF14, PHF2, PHF3, PHF5A, PHF6, PHF8, PHGDH, PHLDB2, PHRF1, PIGK, PIGS, PIGT, PIGU, PIK3C2A, PISD, PKM, PKP2, PKP3, PLAUR, PLEC, PLEKHG3, PLGRKT, PLIN4, PLRG1, PLS1, PLS3, PNISR, PNN, PNO1, POGZ, POLDIP3, POLR1A, POLR1B, POLR1C, POLR1E, POLR1F, POLR1G, POLR2A, POLR2B, POLR2E, POLR2G, POLR2I, POLR2L, POLRMT, PON2, POP1, POR, PPFIBP1, PPHLN1, PPIA, PPIB, PPIG, PPIH, PPIL1, PPIL4, PPP1CA, PPP1CB, PPP1R10, PPP1R12A, PPP1R13L, PPP1R9A, PPP1R9B, PPP2R5D, PRDX1, PREB, PRKDC, PRKRA, PRMT3, PRMT5, PRP4K, PRPF19, PRPF3, PRPF31, PRPF38A, PRPF38B, PRPF4, PRPF40A, PRPF6, PRPF8, PRR12, PRRC2A, PRRC2B, PRRC2C, PRSS21, PRSS56, PSIP1, PSMA5, PSMC1, PSMC2, PSMD3, PTBP1, PTDSS1, PTDSS2, PTGES, PTPMT1, PTRH2, PUF60, PUM1, PUM2, PUM3, PXMP2, PXN, QPCTL, QSOX2, RAB34, RAB5IF, RABL3, RACGAP1, RACK1, RAD21, RAD50, RAE1, RAI14, RALA, RALY, RAN, RANBP2, RANGAP1, RARS1, RAVER1, RBBP4, RBBP6, RBBP7, RBM10, RBM12B, RBM14, RBM15, RBM15B, RBM17, RBM19, RBM25, RBM27, RBM28, RBM39, RBM42, RBM5, RBM8A, RBMX, RBMXL1, RCC2, RCL1, RCN1, RCN2, REEP3, REEP4, RER1, REXO4, RFC1, RFC2, RFC3, RFC4, RFC5, RHOF, RIF1, RING1, RIOK1, RMDN3, RNF2, RNGTT, RNPC3, RNPS1, RO60, RPF1, RPF2, RPL10A, RPL11, RPL12, RPL13, RPL14, RPL15, RPL18, RPL18A, RPL19, RPL21, RPL22, RPL23, RPL23A, RPL24, RPL26, RPL26L1, RPL27, RPL27A, RPL28, RPL29, RPL3, RPL30, RPL31, RPL32, RPL34, RPL35, RPL35A, RPL36, RPL37A, RPL38, RPL4, RPL5, RPL6, RPL7, RPL7A, RPL7L1, RPL8, RPL9, RPLP1, RPLP2, RPN1, RPN2, RPP30, RPP38, RPRD2, RPS11, RPS12, RPS13, RPS14, RPS15, RPS15A, RPS16, RPS17, RPS18, RPS19, RPS2, RPS20, RPS21, RPS23, RPS24, RPS25, RPS27, RPS28, RPS29, RPS3, RPS3A, RPS4X, RPS5, RPS6, RPS7, RPS8, RPS9, RPSA, RRBP1, RRP1, RRP12, RRP15, RRP1B, RRP7A, RRP8, RRS1, RSBN1, RSBN1L, RSF1, RSL1D1, RSL24D1, RSRC1, RSRC2, RTCB, RTF1, RTN3, RTN4, RTRAF, RTTN, RUVBL1, RUVBL2, S100A10, SACK1B, SAFB, SAFB2, SAMM50, SAP18, SAP30BP, SART1, SCAF1, SCAF11, SCAF4, SCAF8, SCAMP3, SCCPDH, SCD, SCO1, SDAD1, SDCBP, SDF4, SEC11A, SEC13, SEC16A, SEC22B, SEC31A, SEC61A1, SEC61B, SEC61G, SEC62, SEC63, SENP1, SEPTIN2, SERBP1, SERPINH1, SF1, SF3A1, SF3A2, SF3A3, SF3B1, SF3B2, SF3B3, SF3B4, SF3B5, SF3B6, SFPQ, SFSWAP, SFXN1, SFXN3, SFXN4, SGPL1, SIN3A, SINHCAF, SKIC2, SKIC3, SKIC8, SKP1, SLC16A1, SLC16A3, SLC1A3, SLC1A5, SLC25A1, SLC25A11, SLC25A12, SLC25A13, SLC25A17, SLC25A19, SLC25A22, SLC25A24, SLC25A3, SLC25A32, SLC25A4, SLC25A5, SLC25A6, SLC27A2, SLC27A4, SLC29A1, SLC2A1, SLC30A1, SLC30A5, SLC30A7, SLC35A3, SLC35B2, SLC35E1, SLC38A1, SLC38A2, SLC39A10, SLC39A7, SLC3A2, SLC43A3, SLC61A1, SLC7A1, SLC7A5, SLTM, SLX9, SMARCA2, SMARCA4, SMARCA5, SMARCB1, SMARCC1, SMARCC2, SMARCD1, SMARCE1, SMC1A, SMC2, SMC3, SMC4, SMNDC1, SMPD4, SMU1, SNAP29, SNCA, SNIP1, SNRNP200, SNRNP27, SNRNP40, SNRNP70, SNRPA, SNRPA1, SNRPB2, SNRPC, SNRPD1, SNRPD2, SNRPD3, SNRPE, SNRPF, SNU13, SNW1, SOAT1, SON, SP1, SPAG5, SPART, SPATS2, SPATS2L, SPCS1, SPCS2, SPCS3, SPECC1, SPEN, SPG7, SPTAN1, SPTBN1, SPTBN2, SQSTM1, SREK1, SRP14, SRP54, SRP68, SRP72, SRP9, SRPK1, SRPK2, SRPRA, SRPRB, SRRM1, SRRM2, SRRT, SRSF1, SRSF10, SRSF11, SRSF2, SRSF3, SRSF4, SRSF5, SRSF6, SRSF7, SRSF8, SRSF9, SSB, SSR1, SSR3, SSR4, SSRP1, ST7, STAU2, STEAP4, STIP1, STOM, STOML2, STRAP, STRBP, STT3A, STT3B, STX5, STX8, SUB1, SUGP1, SUGP2, SUN2, SUPT16H, SUPT5H, SUPT6H, SURF4, SUZ12, SVIL, SYMPK, SYNCRIP, TAF15, TAMM41, TAP1, TAP2, TARDBP, TARS1, TASOR, TBL1XR1, TBL2, TCERG1, TCF20, TCOF1, TCP1, TDRD3, TECR, TELO2, TEX10, TFAM, TFAP2A, TFB2M, TFCP2, TFIP11, TFRC, THAP11, THEM6, THOC1, THOC2, THOC3, THOC5, THOC6, THRAP3, TIMELESS, TIMM10, TIMM13, TIMM17B, TIMM29, TIMM44, TIMM50, TIMM9, TIMMDC1, TJP1, TJP2, TLCD1, TM9SF2, TM9SF3, TM9SF4, TMA16, TMCO1, TMED10, TMED2, TMED9, TMEM109, TMEM126A, TMEM161A, TMEM165, TMEM167A, TMEM214, TMEM256, TMEM263, TMEM33, TMEM41A, TMEM41B, TMEM43, TMEM70, TMEM87A, TMEM97, TMOD1, TMOD3, TMPO, TMTC3, TNPO1, TNRC6A, TNRC6B, TOE1, TOMM20, TOMM22, TOMM40, TOMM7, TOMM70, TOP1, TOP2A, TOP2B, TOP3B, TOR1AIP1, TOX4, TPCN1, TPM1, TPM2, TPM4, TPR, TPX2, TRA2A, TRA2B, TRAM1, TRIM25, TRIM26, TRIM28, TRIM29, TRIOBP, TRIP12, TRIP13, TRMT10C, TRMT112, TRMT1L, TRRAP, TSLIG3A, TSPO, TSPYL1, TSR1, TTI1, TUBA1B, TUBA1C, TUBA4A, TUBB, TUBB3, TUBB4B, TUBB6, TUBB8, TUBGCP2, TUBGCP4, TWF1, TXN, TXNL4A, U2AF1, U2AF2, U2SURP, UACA, UBA52, UBAP2, UBAP2L, UBE2G2, UBE2I, UBE3C, UBR4, UBR5, UBTF, UCK2, UFL1, UGT8, UHRF1, UNC45A, UPF1, UPF2, UPF3B, UQCC6, UQCRH, UQCRQ, USP10, USP39, USP7, UTP14A, UTP15, UTP18, UTP20, UTP4, UXS1, VAMP8, VAPA, VAPB, VARS1, VDAC1, VDAC2, VDAC3, VEZF1, VIM, VIRMA, VKORC1L1, VRK2, VTI1B, WAPL, WASHC4, WASHC5, WBP11, WBP4, WDR1, WDR18, WDR3, WDR33, WDR43, WDR75, WDR77, WDR82, WFS1, WIZ, WLS, WTAP, XAB2, XPO1, XPO5, XPOT, XRCC1, XRCC5, XRCC6, XRN2, YBX1, YBX3, YIF1A, YIPF3, YIPF6, YLPM1, YME1L1, YTHDC1, YTHDF2, YWHAB, YWHAE, YWHAG, YWHAQ, YWHAZ, ZC3H11A, ZC3H13, ZC3H14, ZC3H15, ZC3H18, ZC3H4, ZC3HAV1, ZFC3H1, ZFPL1, ZFR, ZMAT2, ZMPSTE24, ZMYM4, ZNF148, ZNF326, ZNF512B, ZNF579, ZNF622, ZNF638, ZNHIT3, ZRANB2, ZW10
